Paper: PMC10060354
Gene lists read by software from the paper's tables and supplementary files (Rummagene). Names were converted to human gene symbols, whatever the organism studied; row order is not kept.

Column: 13402_2022_753_MOESM6_ESM.xlsx-p-value_0_05-Gene_Symbol_p2480_DMSO; 13402_2022_753_MOESM6_ESM.xlsx-p-value_0_05-Gene_Symbol_p2480_comp_1
Caption: profiling (TPP) [37] in intact DAOY cells. We identified approximately 8000 proteins in ~ 67**5**  Supplementary file6 (XLSX 8843 KB)
Genes (150): RBPMS HSD17B10 WNT5B SERPINA1 MGST3 FAM25G GSTT1 HYI WDR18 PARP14 CSTF2T CPA4 TBC1D2 RPGR NFATC2IP SACK1G PPIL2 DHRS1 TFPT OSBPL11 LCMT2 CERCAM CHD8 SELENOH ARRB2 GNL3 SYP TFDP1 LRCH3 ACTR8 WWTR1 INPP5B CYCS SON NME3 ZC3H11B NFIA SLC35F6 MRGBP MAN1A1 GMFG LSG1 TUT1 NDUFAF7 PRPF39 NAA80 BPTF TRMT61B DCTD ACTBL2 APTX FBXW10 SCAMP2 TMBIM1 MTIF2 PIK3R2 TXNRD2 MVB12A MRPL16 NHSL1 SDHC WRNIP1 SLC38A9 ZFP36L2 EI24 DDA1 ERCC3 KRT17 PPT1 MTARC1 OSGEPL1 GSTCD ARFIP1 PIP5K1A MAP7D3 HIC2 FAM234B AGMAT IREB2 MORC2 GEMIN8 MPV17 RCHY1 NSDHL TRIM23 BAG4 S100A2 POLR2L C6orf89 MKRN2 NIT1 ELL VAV3 ELMO1 TIPE1 SLC38A10 SPAG5 ME2 OBI1 FBXW10B SNX32 APBB2 ARMCX2 FN3K TSR2 C2CD2 MBOAT7 NMI TP53 A2M TMEM87B TMEM126B GPAT3 STX10 MRPL58 USP34 STK39 MTFR1L SH3D19 NELFA CTSZ NUP85 GRAMD1A THOC6 PACSIN1 HIRIP3 ERC2 GLUL FAM194C RNF220 IVNS1ABP SLC35E3 SEC24B TOMM5 RAP2B PLAT IFNG ZC3H11A WDR62 KRT80 MTOR MTCL2 LPCAT4 ACSL1 DPY19L1 SLC23A2 SIRAL1 FAM117B TMEM135 ALKBH8

Column: 13402_2022_753_MOESM6_ESM.xlsx-p-value_0_01-Gene_Symbol_p2480_DMSO; 13402_2022_753_MOESM6_ESM.xlsx-p-value_0_01-Gene_Symbol_p2480_comp_1
Caption: profiling (TPP) [37] in intact DAOY cells. We identified approximately 8000 proteins in ~ 67**5**  Supplementary file6 (XLSX 8843 KB)
Genes (80): AGMAT SON SEC24B PRPF39 STK39 CPA4 TOMM5 RCHY1 ELL SYP BAG4 MRPL58 PIK3R2 SDHC ARFIP1 ARRB2 TXNRD2 NFIA WNT5B SLC23A2 S100A2 MAP7D3 POLR2L DHRS1 ALKBH8 NIT1 SCAMP2 INPP5B NAA80 SELENOH ZC3H11B TP53 NMI THOC6 GMFG HSD17B10 ACSL1 FAM117B NFATC2IP OBI1 ARMCX2 FBXW10 WWTR1 HYI MBOAT7 KRT17 HIC2 FAM234B KRT80 FAM194C RNF220 TMBIM1 MGST3 MTARC1 GEMIN8 NELFA ERCC3 SLC35E3 PARP14 SH3D19 LRCH3 GSTCD RBPMS MAN1A1 DDA1 FN3K MPV17 ACTBL2 TSR2 FBXW10B SLC35F6 EI24 DCTD MORC2 ACTR8 PPIL2 TFPT GLUL PLAT IVNS1ABP
